Gene lists read by software from the paper's tables and supplementary files (Rummagene). Names were converted to human gene symbols, whatever the organism studied; row order is not kept.

Genes (8): CAPN2, CREBBP, CYB5R3, LAMC1, NDUFS3, PFKM, SOD2, UQCRC2
Column: 41598_2024_84493_MOESM8_ESM.xlsx-Supple_Table_16-Protein_Gene

Genes (81): AIP, ATP5PO, C19orf53, CCDC59, CGGBP1, CLINT1, CLPX, COPS7A, CSTF3, DDX19A, DIABLO, DYNC1LI1, EEF1A1, EEF1D, EFTUD2, EHD4, EIF3C, EIF4G1, ELP1, FAM32A, G3BP2, GSTK1, H2BC5, HNRNPA3, IDH3A, KLF16, KRT14, KRT16, KRT5, LARP4B, LMNA, LMNB2, LRP1, LRP1B, MAP2K1, MRPL40, MRPL46, NIFK, NOP16, NOP58, NUFIP2, NUP35, PDCD6IP, PLEC, PML, POLDIP3, POLR2E, PRPF40A, PRRC2B, PRSS3, RAB11B, RAE1, RAI1, RALY, RAVER1, RBBP6, RBM14, RDH13, RFC2, RGS10, RPL22, RPP25, RPRD1B, RPS10, SAMHD1, SAR1A, SART1, SLIRP, SRP54, STAB2, TIMM44, TUBA4A, TUBB2A, UBA52, UBE2V2, UBQLN2, UHRF1, USO1, VIM, YTHDF2, ZC3HAV1
Column: 41598_2024_84493_MOESM10_ESM.xlsx-Suppl_Table_5-Gene; 41598_2024_84493_MOESM10_ESM.xlsx-Suppl_Table_5-Gene_name

Genes (331): A2M, AAMDC, ABCB7, ADGRG3, AGTRAP, AIMP2, AK4, AKT1, ANTXR2, APC, APLN, APOC3, APP, AR, ARID1A, ATF3, ATF4, ATF6, ATG5, ATP2A1, ATXN3, AURKA, AZGP1, BACH1, BARX2, BCL2, BLACAT1, BRCA1, BRD2, BTK, CA9, CACNA1C, CAMKK2, CCAR2, CCL5, CCND1, CD24, CD3E, CD44, CDK5RAP3, CDKN1A, CDKN2A, CDKN2B, CEBPA, CEMIP, CENPN, CGAS, CHEK2, CKAP2L, CLDN7, CLIP1, CLPB, CNR1, COPS5, COXFA4, CST5, CTNNB1, CTSB, CTSD, CUEDC2, CUL4B, CXCL12, CYB561A3, CYP2E1, CYP4V2, DDX21, DDX3X, DDX5, DLX2, DOHH, DOT1L, DPH5, DPYSL2, DRAP1, DSG2, DYRK1A, E2F1, E2F4, EGF, EGFR, EGR2, EIF2AK2, EIF4G1, ELAVL1, EPAS1, EPO, ERBB2, ERG, ESRRA, ESRRG, FANCD2, FBXO45, FBXW7, FDX2, FDXR, FGF7, FH, FICD, FLCN, FOXC1, FOXM1, FUS, G3BP2, GFAP, GFI1B, GLUL, GNA12, GSDMB, GSTO1, HAVCR1, HAX1, HCAR1, HDAC11, HDAC3, HDAC4, HELLS, HFE, HGF, HIF1A, HNRNPA1, HOXA13, HOXD10, HSF1, HSP90B1, HSPA5, HSPD1, IBTK, IDO1, IFNA2, IFNB1, IFNG, IFNL1, IFNL4, IFT88, IKBKE, IL15, IL1RN, IL27, ILF3, INHBA, INSL5, IRF2, IRF9, IRGM, ITPR2, KAT2B, KDM4B, KDM5B, KDM8, KHDRBS1, KIF3A, KIT, KLF11, KLF4, KLF6, KLF7, LAMP2, LARP1, LAS1L, LASP1, LEP, LIF, LILRB2, LIMS1, LMNB1, LONP1, LRP6, MAP2K2, MAP2K5, MAP3K12, MAP3K7, MAPK1, MAPK9, MASTL, MAX, MCC, MDGA2, MDM4, MED1, METTL3, MFN1, MIEF2, MMP12, MMP9, MSR1, MTOR, MUC1, MXI1, MYC, MYCBP, MYCN, MYO1B, NCOA3, NEK2, NFE2L2, NME1, NONO, NOX4, NQO1, NR1D1, NRF1, NSD2, NUP107, NUP133, OGA, OGT, OVOL2, PAF1, PALMD, PARG, PAX5, PAX6, PDK1, PFDN2, PFDN5, PFDN6, PGR, PHIP, PIWIL1, PKM, PLA2R1, PLAU, PLAUR, PLSCR1, PNN, POU2F2, PPARGC1A, PPP1R1B, PRDM1, PRKCA, PRKCI, PRL, PRR11, PSMD10, PSME3, PTBP1, PTGES, PTGS2, PTP4A3, PTPRR, PUM3, PYCR1, RAB1B, RAB7B, RAC2, RAPGEF1, RARB, RBBP5, RBM5, RC3H1, RICTOR, RILP, RIPK2, RNASEH2B, RYR1, S100A2, SAFB, SAFB2, SALL4, SATB1, SCAP, SENP2, SF3B1, SFPQ, SGPL1, SHBG, SIRT7, SIX2, SKP2, SLC12A6, SLC2A3, SLC6A4, SNRK, SOX11, SP1, SP2, SP3, SP4, SPOP, SRC, SREBF1, SREBF2, SRF, ST6GALNAC1, STAG2, STAT1, STOX1, STX18, SUZ12, SYVN1, TCF4, TFE3, TFEB, TGFBR2, TGM2, THBS2, THEM6, TIA1, TIGAR, TLR7, TNFRSF1B, TNFRSF9, TP53, TP53RK, TP63, TP73, TRAP1, TREX1, TRIB3, TRIM2, TXNIP, UBA1, UBA5, UFC1, UFL1, UQCC3, USF1, USP7, USP8, VBP1, WNT11, WT1, XBP1, YAP1, YARS2, ZBED1, ZBED6, ZBTB7A, ZNF143, ZNF148, ZYX
Column: 41598_2024_84493_MOESM18_ESM.xlsx-Upstream_analysis-Upstream_Regulator

Genes (1649): AARS1, AARS2, AATF, ABCC1, ABCE1, ABCF1, ABCF2, ACAA2, ACACA, ACAP2, ACAT1, ACAT2, ACBD3, ACIN1, ACLY, ACO1, ACO2, ACOT1, ACOT7, ACSL1, ACSL3, ACSL4, ACTC1, ACTG1, ACTL6A, ACTN1, ACTN4, ACTR1A, ACTR2, ACTR3, ADA, ADAR, ADGRE5, ADH5, ADSL, ADSS2, AFG2B, AFG3L2, AGL, AGO2, AGPS, AGRN, AHCY, AHNAK, AHSA1, AIFM1, AIMP1, AIMP2, AK1, AK2, AK4, AK6, AKAP1, AKAP12, AKAP13, AKAP8, AKAP9, AKR1A1, AKR1B1, ALB, ALDH18A1, ALDH1B1, ALDH2, ALDH3A2, ALDH7A1, ALDH9A1, ALDOA, ALDOC, ALKBH5, ALYREF, ANK2, ANK3, ANKRD17, ANP32A, ANP32B, ANP32E, ANXA1, ANXA11, ANXA2, ANXA4, ANXA5, ANXA6, ANXA7, AP1B1, AP1G1, AP2A1, AP2A2, AP2M1, AP3D1, AP3S1, APEH, APEX1, API5, APMAP, APOL2, APRT, AQR, ARCN1, ARF1, ARF4, ARF5, ARFGEF2, ARHGAP17, ARHGDIA, ARHGEF17, ARHGEF2, ARL3, ARL6IP5, ARL8B, ARMC6, ARMC9, ARPC3, ARPC4, ARPC5, ASCC3, ASNS, ASS1, ATAD3A, ATG2A, ATG2B, ATG3, ATG9A, ATIC, ATL2, ATP1A1, ATP1B1, ATP1B3, ATP2A2, ATP4A, ATP5F1A, ATP5F1B, ATP5F1C, ATP5IF1, ATP5ME, ATP5MG, ATP5PO, ATP6V1A, ATP6V1B2, ATP6V1C1, ATP6V1E1, ATP6V1H, ATR, ATXN10, ATXN2L, B2M, BAG2, BAG3, BAG6, BASP1, BCAP31, BCCIP, BCKDK, BCL2L1, BCLAF1, BCS1L, BID, BIRC6, BLMH, BOP1, BRD4, BRIX1, BSG, BTF3, BUB3, BYSL, BZW1, BZW2, C11orf58, C1QBP, CACYBP, CAD, CALD1, CALR, CAMK2D, CAND1, CANX, CAP1, CAPN2, CAPNS1, CAPRIN1, CAPZA1, CAPZA2, CAPZB, CARM1, CARS1, CARS2, CAST, CAT, CBR1, CBX3, CCAR1, CCAR2, CCDC124, CCDC33, CCT2, CCT3, CCT4, CCT5, CCT6A, CCT7, CCT8, CD276, CD44, CDC37, CDC42, CDC5L, CDC73, CDCP1, CDIPT, CDK1, CDK11B, CDK12, CDK13, CDK4, CDKN2A, CDV3, CEBPZ, CENPE, CEP170, CFL1, CFL2, CHD1, CHD3, CHD4, CHMP1B, CHMP4B, CHORDC1, CHTOP, CIAPIN1, CISD2, CIT, CKAP4, CKAP5, CKB, CLASP1, CLIC1, CLIC4, CLIP1, CLNS1A, CLPP, CLTA, CLTC, CLUH, CMPK1, CMYA5, CNBP, CNDP2, CNN3, CNOT1, CNOT12, CNP, CNPY2, CNST, CNTNAP1, COL4A2, COLGALT1, COPA, COPB1, COPB2, COPG1, COPG2, COPS2, COPS3, COPS4, COPS5, COPS6, COPS7A, COPS8, COPZ1, CORO1C, COTL1, COX5A, COX5B, COXFA4L2, CPNE1, CPNE3, CPSF1, CPSF2, CPSF3, CPSF6, CPSF7, CREBBP, CRNKL1, CRTAP, CRYAB, CRYZ, CS, CSDE1, CSE1L, CSK, CSNK2A1, CSNK2A2, CSNK2B, CSTB, CTBP1, CTH, CTNNA1, CTNNB1, CTNNBL1, CTNND1, CTPS1, CTSD, CTTN, CUL1, CUL4B, CWC22, CYB5B, CYB5R3, CYC1, CYCS, CYFIP1, CYP51A1, DAD1, DARS1, DARS2, DAZAP1, DBI, DBN1, DCPH1, DCPS, DCTN2, DCTPP1, DCUN1D5, DCXR, DDB1, DDI2, DDOST, DDRGK1, DDT, DDX1, DDX10, DDX17, DDX18, DDX19A, DDX20, DDX21, DDX23, DDX24, DDX27, DDX39A, DDX39B, DDX3X, DDX3Y, DDX42, DDX46, DDX47, DDX5, DDX51, DDX52, DDX54, DDX6, DECR1, DENR, DHCR7, DHRS4, DHRS7, DHX15, DHX16, DHX29, DHX30, DHX36, DHX38, DHX9, DIAPH1, DICER1, DIDO1, DIMT1, DKC1, DLAT, DLD, DLST, DMD, DNAJA1, DNAJA2, DNAJA4, DNAJC13, DNAJC2, DNAJC7, DNAJC8, DNM1L, DNM2, DNMBP, DNMT1, DNPEP, DOCK7, DPP3, DPYSL2, DPYSL3, DRG1, DST, DUSP3, DUT, DYNC1H1, DYNC1I2, DYNC1LI1, DYNC1LI2, DYNLL1, DYNLRB1, EBNA1BP2, ECH1, ECHS1, ECI1, ECPAS, EDC4, EEA1, EEF1A1, EEF1B2, EEF1D, EEF1E1, EEF1G, EEF2, EFCAB5, EFHD2, EFTUD2, EHD1, EHD4, EIF2A, EIF2AK2, EIF2B1, EIF2B3, EIF2B4, EIF2B5, EIF2S1, EIF2S2, EIF2S3, EIF3A, EIF3B, EIF3C, EIF3D, EIF3E, EIF3F, EIF3G, EIF3H, EIF3I, EIF3J, EIF3K, EIF3L, EIF3M, EIF4A1, EIF4A2, EIF4A3, EIF4B, EIF4E, EIF4G1, EIF4G2, EIF4G3, EIF4H, EIF5, EIF5A, EIF5B, EIF6, ELAC2, ELAVL1, ELOB, ELOC, EMC1, EMD, EMG1, ENAH, ENO1, ENO2, EPB41L2, EPB41L3, EPHX1, EPPK1, EPRS1, EPS15L1, ERAP1, ERH, ERO1A, ERP29, ERP44, ESD, ESF1, ESYT1, ETF1, ETFA, ETFB, EWSR1, EZR, FABP5, FAF1, FAF2, FAH, FAM227A, FAM50A, FARSA, FARSB, FASN, FAT2, FBL, FBN1, FDPS, FEN1, FERMT2, FH, FKBP10, FKBP1A, FKBP3, FKBP4, FLII, FLNA, FLNB, FLNC, FMR1, FOCAD, FTL, FTO, FTSJ3, FUBP1, FUBP3, FXR1, G3BP1, G3BP2, G6PD, GALK1, GANAB, GAPDH, GAPVD1, GAR1, GARS1, GART, GBE1, GBF1, GBP1, GBP2, GDI1, GDI2, GEMIN4, GET3, GFM1, GFPT1, GIGYF2, GLMN, GLO1, GLRX3, GLS, GLUD1, GMPS, GNA13, GNAS, GNB4, GNG12, GNL2, GNL3, GNPDA1, GOLGA3, GOLGB1, GOLT1B, GOT1, GOT2, GPHN, GPI, GPKOW, GPS1, GRB2, GRHPR, GRPEL1, GRSF1, GSPT1, GSR, GSS, GSTO1, GSTP1, GTF2B, GTF2E2, GTF2I, GTF3C1, GTF3C4, GTPBP1, GTPBP4, GYS1, H1-10, H1-3, H1-4, H1-5, H2BC15, HACD3, HACL2, HADH, HADHA, HADHB, HARS1, HAT1, HCFC1, HDAC2, HDDC2, HDGF, HDHD5, HDLBP, HEATR1, HEATR3, HELZ2, HERC1, HEXA, HGH1, HGS, HIBADH, HINT1, HK1, HK2, HLA-A, HM13, HMBS, HMGB1, HNRNPA0, HNRNPA1, HNRNPA2B1, HNRNPA3, HNRNPAB, HNRNPC, HNRNPD, HNRNPDL, HNRNPF, HNRNPH1, HNRNPH2, HNRNPH3, HNRNPK, HNRNPL, HNRNPM, HNRNPR, HNRNPU, HNRNPUL1, HNRNPUL2, HOMER1, HP1BP3, HPDL, HPRT1, HSD17B10, HSD17B12, HSD17B4, HSDL2, HSP90AA1, HSP90AB1, HSPA14, HSPA2, HSPA4, HSPA5, HSPA8, HSPA9, HSPB1, HSPD1, HSPE1, HSPH1, HTATIP2, HTRA2, HTT, HUWE1, HYDIN, HYOU1, HYPK, IARS1, IARS2, ICAM1, IDE, IDH1, IDH2, IDH3A, IDH3B, IFI44, IFIT1, IFIT3, IFRD2, IGF2BP2, IGF2BP3, IGF2R, IK, IKBIP, ILF2, ILF3, ILKAP, IMPDH1, IMPDH2, INF2, INTS3, INTS9, IPO4, IPO5, IPO7, IPO9, IQGAP1, IQGAP2, ISG15, ISOC1, ITGA1, ITGB1, ITPA, ITPR1, ITPR2, JPT2, JUP, KARS1, KAT2B, KCMF1, KEAP1, KHDRBS1, KHSRP, KIAA1549, KIDINS220, KIF13A, KIF2C, KIF5B, KIF7, KPNA1, KPNA2, KPNA4, KPNA6, KPNB1, KRT1, KRT10, KRT2, KRT9, KTI12, KTN1, LACTB2, LAMB1, LAMC1, LAMP1, LAMP2, LARP1, LARP4, LARS1, LARS2, LASP1, LDHA, LDHB, LETM1, LGALS1, LGALS3, LIMA1, LMAN1, LONP1, LONP2, LPCAT1, LRBA, LRPPRC, LRRC40, LRRC47, LRRC59, LRRFIP1, LSM12, LSM3, LSM8, LTA4H, LTN1, LUC7L, LUC7L2, LUC7L3, LYAR, LYPLA2, MACF1, MAGED2, MAGOH, MAK16, MAP2K1, MAP2K2, MAP4, MAP4K4, MAPK1, MAPRE1, MARCKS, MARCKSL1, MARS1, MAT2A, MAT2B, MATR3, MCM2, MCM3, MCM4, MCM5, MCM6, MCM7, MDH1, MDH2, MDN1, ME1, ME2, MED1, MED24, MEMO1, MGST1, MIA3, MICAL2, MIF, MLEC, MMS19, MOCS1, MOGS, MON2, MPST, MRE11, MRI1, MRPL1, MRPL12, MRPL19, MRPL38, MRPS2, MRPS26, MRPS34, MRPS35, MRTO4, MSH2, MSH6, MSN, MTAP, MTDH, MTHFD1, MTHFD1L, MTOR, MTPN, MTREX, MVP, MYBBP1A, MYCBP2, MYDGF, MYG1, MYH10, MYH14, MYH8, MYH9, MYL12A, MYL6, MYO1C, MYO5A, MYOF, MYT1L, NAA10, NAA15, NAA25, NACA, NADK2, NAE1, NAMPT, NANS, NAP1L1, NAP1L4, NAPA, NARS1, NASP, NAT10, NAXE, NBAS, NCAPD2, NCBP1, NCLN, NCSTN, NDUFAF2, NDUFS1, NEDD8, NES, NF1, NFKB2, NHERF1, NHP2, NIBAN2, NIFK, NLE1, NLN, NME1, NME2, NME8, NMT1, NNMT, NOB1, NOC2L, NOC4L, NOL6, NOLC1, NONO, NOP16, NOP2, NOP56, NOP58, NOP9, NOSIP, NPAT, NPC1, NPEPPS, NPM1, NRDC, NSDHL, NSF, NSFL1C, NSUN2, NT5DC1, NTMT1, NUBP2, NUCB1, NUCKS1, NUCLEOLIN, NUDC, NUDT19, NUDT21, NUDT5, NUMA1, NUP153, NUP155, NUP160, NUP188, NUP205, NUP214, NUP93, NVL, OASL, OGA, OGDH, OGFR, OLA1, OSBP, OSBPL8, OSBPL9, OSGEP, OTUB1, OXCT1, OXSR1, P3H1, P4HA1, P4HB, PA2G4, PABPC1, PABPC4, PABPN1, PAFAH1B2, PAFAH1B3, PAICS, PAK2, PALM2AKAP2, PAPSS1, PARK7, PARP1, PATL1, PBDC1, PCBP1, PCBP2, PCM1, PCNA, PCNP, PCYT1A, PDAP1, PDCD10, PDCD11, PDCD5, PDCD6IP, PDE12, PDHA1, PDHB, PDHX, PDIA3, PDIA4, PDIA6, PDS5A, PDXDC1, PDXK, PEBP1, PEF1, PELP1, PEPD, PES1, PFAS, PFDN1, PFDN2, PFDN5, PFKL, PFKM, PFKP, PFN1, PFN2, PGAM1, PGAM5, PGD, PGK1, PGK2, PGLS, PGM1, PGM2, PGP, PGRMC1, PHAX, PHB2, PHGDH, PI4KA, PICALM, PIK3C2A, PITRM1, PKM, PLA2G4A, PLCG1, PLCH1, PLEC, PLIN3, PLOD1, PLOD2, PLOD3, PLS1, PLS3, PMPCA, PMPCB, PNN, PNO1, PNP, PNPLA6, PNPT1, POLD1, POLR1A, POLR2A, POLR2B, POLR2E, POLR3A, POP1, POR, PPA1, PPAN, PPAT, PPIA, PPIB, PPID, PPIF, PPIH, PPM1G, PPME1, PPP1CA, PPP1CB, PPP1R12A, PPP1R7, PPP2CA, PPP2R1A, PPP2R2A, PPP3CA, PPP4R1, PPP4R3A, PPP5C, PPT1, PQBP1, PRDX1, PRDX2, PRDX3, PRDX4, PRDX6, PREP, PRKAG1, PRKAR1A, PRKAR2A, PRKCSH, PRKDC, PRMT1, PRMT5, PROCR, PRPF19, PRPF3, PRPF31, PRPF38B, PRPF4, PRPF40A, PRPF6, PRPF8, PRPS1, PRPSAP2, PRRC1, PRRC2A, PRRC2C, PSAT1, PSMA1, PSMA2, PSMA3, PSMA4, PSMA5, PSMA6, PSMA7, PSMB1, PSMB2, PSMB4, PSMB5, PSMB6, PSMB7, PSMB9, PSMC1, PSMC2, PSMC3, PSMC4, PSMC5, PSMD1, PSMD11, PSMD12, PSMD13, PSMD14, PSMD2, PSMD3, PSMD4, PSMD5, PSMD6, PSMD7, PSMD8, PSMD9, PSME1, PSME3, PSME4, PSMG1, PSPC1, PSPH, PTBP1, PTBP2, PTCD3, PTGES3, PTMS, PTPN1, PTPN11, PTPN13, PTPN23, PTRH2, PUF60, PUM3, PURA, PUS1, PUS7, PYCR3, PYGB, PYGL, QARS1, QTRT1, RAB10, RAB11A, RAB14, RAB1A, RAB1B, RAB2A, RAB3GAP2, RAB5C, RAB6A, RAB7A, RAB9A, RACK1, RAD23B, RAD50, RAE1, RAN, RANBP1, RANBP2, RANGAP1, RAP1B, RAP1GDS1, RARS1, RBBP6, RBBP7, RBM10, RBM12, RBM12B, RBM14, RBM19, RBM25, RBM28, RBM39, RBM4, RBM42, RBM8A, RBMX, RCC2, RCN1, RDX, REEP5, REEP6, REXO2, RHOA, RIC8A, RIDA, RIOX1, RIOX2, RNF123, RNF213, RNH1, RNMT, RNPEP, RO60, ROCK2, RPA1, RPAP1, RPAP3, RPL10, RPL10A, RPL12, RPL13, RPL13A, RPL14, RPL15, RPL17, RPL18, RPL18A, RPL19, RPL21, RPL23, RPL23A, RPL24, RPL26, RPL27, RPL27A, RPL28, RPL3, RPL30, RPL31, RPL32, RPL34, RPL35, RPL35A, RPL36, RPL36A, RPL36AL, RPL37, RPL37A, RPL38, RPL4, RPL5, RPL6, RPL7, RPL7A, RPL8, RPL9, RPLP0, RPLP1, RPLP2, RPN1, RPN2, RPRD1B, RPS10, RPS11, RPS12, RPS13, RPS14, RPS15, RPS15A, RPS16, RPS17, RPS18, RPS19, RPS2, RPS20, RPS21, RPS23, RPS24, RPS25, RPS26, RPS27, RPS27A, RPS28, RPS3, RPS3A, RPS4X, RPS5, RPS6, RPS7, RPS8, RPS9, RPSA, RRBP1, RRP1, RRP12, RRP1B, RRP9, RRS1, RSL1D1, RSU1, RTCA, RTCB, RTN4, RTRAF, RUVBL1, RUVBL2, S100A11, S100A6, SAAL1, SAE1, SAFB, SAFB2, SAMHD1, SAR1A, SARM1, SARNP, SARS1, SARS2, SART3, SBDS, SBNO1, SCAF4, SCAF8, SCAMP3, SCCPDH, SCFD1, SCLY, SCO1, SCP2, SCRIB, SCRN1, SDAD1, SDHA, SEC16A, SEC22B, SEC23A, SEC23B, SEC23IP, SEC24A, SEC24B, SEC24C, SEC31A, SEC61A1, SEC63, SEPTIN2, SEPTIN7, SERBP1, SERPINH1, SET, SETD3, SF1, SF3A1, SF3A2, SF3A3, SF3B1, SF3B2, SF3B3, SFPQ, SGTA, SH3GL1, SHMT2, SHROOM3, SKIC3, SLC1A3, SLC1A5, SLC25A22, SLC25A3, SLC25A5, SLC25A6, SLC2A1, SLC3A2, SLC4A1AP, SLC4A7, SLC7A5, SLIRP, SLK, SMARCA4, SMARCAD1, SMC2, SMC4, SMCHD1, SMG1, SMS, SNAP23, SND1, SNRNP200, SNRNP70, SNRPA, SNRPA1, SNRPB, SNRPB2, SNRPD1, SNRPD2, SNRPD3, SNRPE, SNRPF, SNRPG, SNTB2, SNW1, SNX18, SNX2, SNX4, SNX6, SOD1, SOD2, SON, SPAG9, SPCS3, SPR, SPTAN1, SPTBN1, SPTBN2, SQSTM1, SRI, SRM, SRP14, SRP19, SRP54, SRP68, SRP72, SRP9, SRPK1, SRPRA, SRPRB, SRRM1, SRRM2, SRRT, SRSF1, SRSF10, SRSF11, SRSF2, SRSF3, SRSF5, SRSF6, SRSF7, SRSF9, SSB, SSBP1, SSR4, SSRP1, ST13, STAT1, STAT3, STAU1, STIP1, STK11IP, STK26, STMN1, STOM, STOML2, STRAP, STT3A, STX6, SUB1, SUCLA2, SUCLG1, SUCLG2, SUGT1, SUMO1, SUMO2, SUPT16H, SUPT5H, SUPT6H, SURF4, SYDE2, SYNCRIP, TAF15, TAGLN2, TALDO1, TANC1, TARDBP, TARS1, TAT, TBC1D4, TBCA, TBCB, TBCD, TBCE, TBL3, TCEA1, TCERG1, TCOF1, TCP1, TECR, TELO2, TEX10, TFG, TFRC, TGM4, THADA, THOC1, THOC2, THRAP3, TIAL1, TIGAR, TIMCC, TIMM13, TIMM44, TIMM50, TIPRL, TJP1, TKT, TLN1, TLN2, TM9SF4, TMCO1, TMED10, TMED2, TMED9, TMEM109, TMEM33, TMEM43, TMOD3, TMTC3, TMX1, TMX2, TMX3, TNFAIP2, TNPO1, TNPO2, TNPO3, TNRC18, TOMM34, TOMM70, TOP1, TOR1AIP1, TP53BP1, TPD52L2, TPI1, TPM1, TPM2, TPM4, TPP2, TPR, TPRKB, TPT1, TRA2B, TRAP1, TRAPPC3, TRIM25, TRIM28, TRIM33, TRIO, TRIP10, TRIP11, TRIP12, TRIP13, TRIP6, TRMT1, TRMT10C, TRMT6, TRNT1, TSFM, TSKS, TSLIG3A, TSLIG3B, TSN, TSNAX, TSR1, TTC27, TTC4, TTI1, TTLL12, TTN, TUBA1A, TUBA1B, TUBA1C, TUBA4A, TUBB, TUBB2A, TUBB4A, TUBB4B, TUBB6, TUFM, TXN, TXNDC12, TXNDC17, TXNDC5, TXNL1, TXNRD1, TYMP, U2AF2, U2SURP, UAP1, UAP1L1, UBA1, UBA2, UBA5, UBA6, UBAP2L, UBE2L3, UBE2M, UBE2N, UBE2O, UBE2V1, UBE2V2, UBQLN1, UBQLN2, UBR1, UBR4, UBR5, UBXN1, UCHL1, UCHL3, UGDH, UGGT1, UGP2, UMPS, UNC45A, UPF1, UPF2, UQCRC1, URB1, UROD, USH2A, USO1, USP10, USP14, USP15, USP19, USP24, USP49, USP5, USP7, USP9X, UTP14A, UTP18, UTP20, UTP25, VAC14, VAPA, VAPB, VARS1, VASP, VAT1, VBP1, VCL, VCP, VDAC1, VDAC2, VIM, VIRMA, VPS13C, VPS13D, VPS29, VPS35, VPS4A, WARS1, WASHC5, WBP11, WDR1, WDR12, WDR18, WDR3, WDR36, WDR77, WNK1, XPNPEP1, XPO1, XPO5, XPO7, XPOT, XRCC5, XRCC6, XRN2, YARS1, YARS2, YBX1, YBX3, YLPM1, YTHDC1, YTHDF2, YWHAB, YWHAE, YWHAG, YWHAH, YWHAQ, YWHAZ, ZC3H11A, ZC3H13, ZC3H15, ZC3H4, ZC3HAV1, ZFP91, ZFR, ZNF326, ZNF622, ZNF638, ZRANB2, ZYX
Column: 41598_2024_84493_MOESM18_ESM.xlsx-Molecules-Symbol

Genes (349): A2M, AAMDC, ABCB7, ADGRG3, AGTRAP, AIMP2, AK4, AKT1, ANTXR2, APC, APLN, APOC3, AR, ARID1A, ATF3, ATF4, ATF6, ATG5, ATP2A1, ATXN3, AURKA, AZGP1, BACH1, BARX2, BCL2, BLACAT1, BRD2, BTK, CA9, CACNA1C, CAMKK2, CAV1, CCAR2, CCL5, CCN3, CCND1, CD24, CD274, CD3E, CD44, CDK5RAP3, CDKN1A, CDKN2A, CDKN2B, CEBPA, CEMIP, CENPN, CFTR, CGAS, CHEK2, CKAP2L, CLDN2, CLDN7, CLIP1, CLPB, CNR1, COPS5, COXFA4, CST5, CTSB, CTSD, CUEDC2, CUL4B, CXCL12, CYB561A3, CYP2E1, CYP4V2, DDX21, DDX3X, DDX5, DLX2, DOHH, DOT1L, DPH5, DPYSL2, DRAP1, DSG2, E2F1, E2F4, EFNA1, EFNA2, EFNA3, EFNA4, EFNA5, EGF, EGFR, EGR2, EIF2AK2, EIF4G1, ELAVL1, EPAS1, ERBB2, ERG, ESRRA, ESRRG, ETS1, FANCD2, FBXO45, FBXW7, FDX2, FDXR, FGF7, FH, FICD, FLCN, FOXC1, FOXM1, FUS, G3BP2, GABARAP, GABARAPL1, GABARAPL2, GFAP, GFI1B, GLUL, GNA12, GSDMB, GSTO1, HAVCR1, HAX1, HCAR1, HDAC11, HDAC3, HELLS, HEMK2, HFE, HGF, HIF1A, HK2, HNRNPA1, HOXA13, HOXD10, HSF1, HSP90B1, HSPA5, HSPD1, HYAL1, IBTK, IDO1, IFNA2, IFNB1, IFNL1, IFNL4, IFT88, IKBKE, IL13, IL15, ILF3, IMMT, INSL5, IRF1, IRF2, IRF9, IRGM, ITGA6, ITGB8, ITPR2, KAT2B, KDM1A, KDM4B, KDM5B, KDM8, KHDRBS1, KIF3A, KIT, KLF4, KLF6, KLF7, LAMP2, LARP1, LASP1, LEP, LILRB1, LILRB2, LIMS1, LMNB1, LONP1, LRP6, MAP2K2, MAP2K5, MAP3K12, MAP3K7, MAPK1, MAPK9, MASTL, MAX, MCC, MDGA2, MDM4, METTL3, MFN1, MIEF2, MMP12, MMP9, MRTFA, MSR1, MTOR, MUC1, MXI1, MYC, MYCBP, MYCN, MYO1B, NACC1, NDRG1, NEK2, NFE2L2, NME1, NONO, NOX4, NPC1, NQO1, NR1D1, NRF1, NSD2, NSUN6, NUCLEOLIN, NUP107, NUP133, OGA, OGT, OVOL2, PAF1, PALMD, PARG, PAX5, PAX6, PDK1, PFDN2, PFDN5, PFDN6, PGR, PIWIL1, PKM, PLA2R1, PLAU, PLAUR, PLSCR1, PNN, PPARGC1A, PPP1R1B, PRAME, PRKCA, PRKCI, PRL, PRR11, PSMD10, PSME3, PTBP1, PTEN, PTGES, PTGS2, PTP4A3, PTPRR, PUM3, PYCR1, RAB1B, RAB7B, RAC2, RACK1, RAPGEF1, RARB, RBBP5, RBM5, RC3H1, RICTOR, RILP, RIPK2, RNASEH2B, RYR1, S100A2, SAFB, SAFB2, SALL4, SATB1, SCAP, SENP2, SERPINB7, SF3B1, SFPQ, SGPL1, SHBG, SIRT7, SIX2, SLC12A6, SLC2A3, SLC6A4, SNRK, SORL1, SP1, SP2, SP3, SP4, SREBF1, SREBF2, SRF, ST6GALNAC1, STAG2, STAT1, STAT2, STAT3, STOX1, STX18, SUZ12, SYVN1, TCF4, TERT, TFE3, TFEB, TGFBR2, THBS2, THEM6, TIA1, TIGAR, TNFRSF1B, TNFRSF9, TOP1MT, TP53, TP53RK, TP73, TRAP1, TREX1, TRIB3, TRIM2, TXNIP, UBA1, UBA5, UFC1, UFL1, UPF1, UQCC3, USF1, USP22, USP7, USP8, VBP1, WNT11, WT1, XBP1, YAP1, YARS2, ZBED1, ZBED6, ZBTB7A, ZC3HAV1, ZNF143, ZNF148, ZNF395, ZYX
Column: 41598_2024_84493_MOESM21_ESM.xlsx-Upstream_analysis-Upstream_Regulator

Paper: PMC11785952 (part 1 of 4)
